Paper: PMC11088306
Gene lists read by software from the paper's tables and supplementary files (Rummagene). Names were converted to human gene symbols, whatever the organism studied; row order is not kept.

Column: bsr-44-bsr20232102.nxml-Table_1-Chondrogenic_markers
Genes (6): COL1A1, COL10A1, ACAN, SOX9, COL2A1, COMP
